Gene lists read by software from the paper's tables and supplementary files (Rummagene). Names were converted to human gene symbols, whatever the organism studied; row order is not kept.

Genes (15): IL4 IL6 BDNF IL10 CCL5 IL17A TREM1 IL2 NTF4 IL18 CCL2 IL5 MMP9 NTF3 MIF
Column: v1.xml-Table_2-Biomarkers; v1.xml-Table_4-Biomarkers

Paper: PMC4547932
